Source: Rummagene, which extracts columns of genes from supplementary tables. Genes are given as human symbols even where the study used another organism, and not in the table's order.

Genes (12): S100A13 BRAF WNT5A HIF1A TM9SF4 TSPAN8 KDM5B ABCB5 DNMT3B SMARCA4 DST DEK
Column: DRP2012-156068.nxml--Biomarker
Caption: mutated signal transduction molecules are being explored in various clinical trials as shown in **Table 6**  Selected drugs for targeted melanoma therapyBRAFIIIARAFCRAFVEGFR-2RAFPDGFRVEGFR-2MEKHsp90c-KITIIGNAQGNA11HDACHDAC1PI3KMTOR1MTOR2AKTMTORCDK4

Genes (9): PTEN GNA11 BRAF TP53 GNAQ MITF AKT1 CDK4 NRAS
Column: DRP2012-156068.nxml--Key_gene_biomarker_s

Genes (13): HDAC9 GNAQ CDK4 ARAF MAP2K7 BRAF RAF1 MTOR GNA11 AKT1 HDAC1 HSP90AA1 ZHX2
Column: DRP2012-156068.nxml--Target_s

Paper: PMC3216378
